Paper: PMC5876233
Gene lists read by software from the paper's tables and supplementary files (Rummagene). Names were converted to human gene symbols, whatever the organism studied; row order is not kept.

Column: fcimb-08-00091.nxml--Region
Caption: cells and Huh7 cells as the templates and the specific primers listed in Table **2**  Primer sequences used for cloning cDNAsEnterokinaseN-terminal halfaC-terminal halfTMPRSS2bTMPRSS4HATPRSS1PRSS2PRSS3
Genes (5): TMPRSS4, PRSS3, PRSS1, TMPRSS11D, PRSS2
